Source: Rummagene, which extracts columns of genes from supplementary tables. Genes are given as human symbols even where the study used another organism, and not in the table's order.

Genes (382): ADRB3, PPP1CA, ERCC6L, RAD21, DNASE2, CEP57, FNTB, TRAPPC5, CTBP2, PTPRN, FYN, DSTN, TTR, UFL1, RTEL1, GHRL, ACTC1, TMBIM6, CCT8, PDCD11, ACTG1, ACTA2, CIDEB, MRPS21, CFH, ARFGEF1, DAD1, CLN5, SERPINF2, CACNB3, SLC25A5, SAMHD1, SENP7, ROCK2, CLU, PRNP, ADRA1A, BAX, PLCB1, ADORA2B, BRCA1, CLTC, TRAF6, TUBA1C, FAS, SLC25A6, SMIM5, ERCC1, SBDS, DUSP10, DCTN3, CCNC, RIIAD1, GGPS1, TRAPPC1, CDK12, TEX14, SERINC3, MCAT, STING1, HSPD1, TRADD, RPL37, PSME4, TUBB3, RPL23A, GLE1, NR2F1, TUBB4A, CIB1, CD5, VAC14, PPP1R15A, TBC1D1, SLC44A3, CCT7, RGS2, ARHGAP29, SBNO2, FGL1, PGLYRP1, RP1, STK4, CACNB2, ACTA1, TGFBR1, AKT1, CCKBR, ZSWIM8, CYCS, FHIP1B, FCN2, BCL2L2, TUBB6, TRIM13, PET100, TFE3, VDR, VAV1, ESR1, STXBP6, CCL2, SNRNP35, CLDN2, E2F8, ATP5F1A, EMC4, PDE6G, PTAFR, DRD1, SLC5A11, RNF10, TMEM39B, CCL8, FBXO4, CCR5, DDIT4, GAPDH, AICDA, USP4, BLOC1S6, ADRA2A, UHRF1, C6, TRHR, PPP2CB, C1D, CTNNA1, UBE2B, ADRB1, CCDC22, SGK1, CCSER1, BIRC5, CACNB1, AGBL3, DICER1, CEBPG, ADGRL1, CXCL10, CHRM2, BMP4, RPL29, ROCK1, CD40, CDKN2D, USP10, STAT5A, CSNK2A1, PSMA4, ZFYVE26, UBA1, CNOT9, SLC25A4, POLR3D, ERCC6L2, POLR3C, FOXP1, GNG7, SMARCA4, TAX1BP1, ESD, POLR2G, TAC1, DNM1L, CD3D, BABAM2, SOCS5, POLR3F, AHSP, RTN3, GGCT, PRLHR, CD14, COPB1, TIPE2, ESR2, CXCL16, PSEN1, SAA1, CCND1, CTSV, AHCY, TNFRSF1A, TNF, F2, GRK1, BCL2L15, PPP2CA, RAPGEF2, RBM5, TUBB2B, ALDH2, SHQ1, ACVR1, PITPNA, PLCD1, USP33, TCEA1, FKBP1A, CTSD, ACAP1, CFTR, ECHS1, GLTP, CPLX2, WDR44, ATIC, FGF2, ASAP1, SCAMP4, TXNDC11, GAPVD1, TUBB4B, PRDM6, FABP4, RMDN3, NT5E, DPM2, CDK9, ADA, POLR3A, CAND1, PIK3CA, CD40LG, RASA1, TNFAIP8, RPL14, TNS4, AURKA, BAG2, TUBB, PPP3R1, CD8A, C7, ARHGAP10, DNM2, PPP1CC, DRD2, ACTG2, CALB2, TBC1D2, PSAP, DAP, BLOC1S3, ACKR1, AIMP2, ZC3H12A, CTNNB1, ACHE, UBE4A, RPL19, S1PR1, SWAP70, CRYGA, CD53, TNNC1, PROKR2, DHODH, DPCD, ELMO3, PPIP5K1, RHOB, COTL1, EDNRB, ACTB, ADH5, PCTP, RXRG, PTCD3, PTX3, DDX1, SMNDC1, DLC1, KCNIP3, DCUN1D5, CABP1, CASP4, C4BPB, EYA2, TRAM1, CFB, SFN, RPS19, SDHA, SCT, CD79A, RPL13A, ADORA3, PYGM, UQCRB, SEC24A, ELMO2, AGTR1, ATP1A1, CYB561, ABRAXAS1, EDN2, DEFB4A, FKBP1B, AFAP1L2, CNPY3, EGR1, DBI, CNOT10, SELENOS, FIS1, GINS1, ADAM10, USP37, SLC25A38, BAG5, PLCB4, CCL5, TRMT1L, VCP, DNAAF10, RAB1B, CXCL11, VAMP8, COMMD7, ODC1, DRC1, SCGB1A1, RPL8, RPL11, CCL3, PI4KB, CCT6A, TMEM39A, SDF4, STAT3, CHRM3, FAM120A, TUBA4A, SLC6A3, ECSIT, UBE2N, UQCRH, SPAST, TUBA1A, TOPAZ1, SIKE1, PSEN2, COX6C, EDNRA, GJA3, PLCG1, EEF2, CTSH, CHMP4A, PPARG, EPO, BCL2L14, DPP4, BBS4, SMAD2, CFD, SSTR5, HSP90B1, CCL11, TBCE, THEMIS, MRPS17, TRPC4, CCND3, CCL20, RIPOR2, ADRB2, BCL2A1, BAIAP2L2, CHGA, STAT5B, RNF34, DIS3L, VAMP7, TRAPPC6B, TRIP12, EIF3C, HTR2A, SASH3, SYNJ1
Column: pone.0184880.s010.xls-Sheet1-Unnamed_1
Caption: (Bos Taurus), STRP1 (Streptococcus pyogenes) and STRPN (Streptococcus pneumonia), which result in 448 targets (**S5 Table**)  Compound-Target interactions.(XLS)  Click here for additional data file

Genes (162): CNOT10, TRAPPC6B, PIK3CA, EIF3CL, RPL37, CYCS, NR2F1, TRAF6, UQCRH, CHRM3, EDN2, PLCG1, SCGB1A1, UHRF1, TMBIM6, STAT5A, CACNB1, CNPY3, MRPS21, POLR3D, CCNC, PPP3R1, CCL8, POLR2G, CHRM2, DLC1, RPL8, RHOB, TUBB2B, UBE2N, PPP1CC, RAD21, TUBB4B, CCND3, FAS, CCL3, GHRL, CCT6A, DEFB4A, TRIP12, BAX, ACVR1, SMARCA4, AURKA, TUBA4A, TNF, HTR2A, CD40LG, RPL13A, TRHR, ADRB3, FBXO4, BABAM2, RPL29, ADH5, RXRG, POLR3C, CCT7, BMP4, RPL11, SMAD2, RAPGEF2, CEP57, CD8A, DRD1, RPS19, CCR5, BRCA1, DRD2, TRAPPC1, CCT8, TAX1BP1, ACTG1, RPL23A, DNM2, TAC1, DBI, BLOC1S6, TUBA1C, PSMA4, TUBA3E, TUBB, EDNRB, GRK1, ADRA1A, DNAAF10, STAT3, PPP2CB, PLCB1, ROCK2, EEF2, RGS2, CXCL11, FGF2, SDHA, VAMP8, CFH, CACNB2, GGPS1, EYA2, PTAFR, CTNNB1, CCND1, TUBB4A, PLCB4, GAPDH, CTNNA1, SCT, RPL14, PROKR2, PI4KB, ECHS1, ADAM10, CLTC, ADORA3, CD40, SSTR5, PSEN2, RPL19, ROCK1, EGR1, ADRB2, BIRC5, CACNB3, CXCL10, CCL2, CFTR, AGTR1, ATIC, ESR1, VDR, FYN, TRADD, COX6C, CFD, ADORA2B, TGFBR1, CCL20, POLR3A, UBA1, CSNK2A1, PSEN1, NT5E, CXCL16, DNM1L, F2, BAG5, VCP, DCTN3, SLC44A3, C7, ERCC1, PSME4, STAT5B, CCL5, SERPINF2, ACTB, CDK9, PLCD1, AKT1, EDNRA, PPARG
Column: pone.0184880.s014.xls-Sheet1-Table_S9_Target-Target_interactions
Caption: methods and public text collections, which can be regarded as functional protein association networks. **S9 Table**  Target-target interactions.(XLS)  Click here for additional data file

Genes (175): SERPINF2, CCL2, ARHGAP10, TEX14, CACNB3, CHRM3, ACTB, ECSIT, CXCL16, TGFBR1, PSMA4, AURKA, RBM5, ADRB2, CCND1, PSEN2, GHRL, ESR2, CDK9, RPS19, PPP2CA, FAS, RPL29, TRADD, VCP, FGF2, AKT1, CXCL11, DRD2, SYNJ1, DRD1, UQCRH, CCR5, ACHE, RPL19, UBE2B, CCNC, CD40, DICER1, PLCB1, RXRG, ACVR1, EEF2, FABP4, ROCK1, HSP90B1, PI4KB, TUBB4A, CLTC, CCKBR, CCT6A, FNTB, CDKN2D, CHRM2, PIK3CA, DNAAF10, ATIC, S1PR1, ADRB1, FIS1, CCT7, SELENOS, ROCK2, PSME4, ADA, EIF3CL, ALDH2, PPP2CB, CDK12, EPO, CCT8, POLR3D, PROKR2, THEMIS, CCL11, GNG7, DAP, SOCS5, C6, CAND1, PTCD3, VDR, RPL14, BIRC5, POLR2G, ACTG1, TUBB, HTR2A, PLCG1, NR2F1, TUBB2B, DLC1, SIKE1, PDE6G, DCTN3, TNFRSF1A, TCEA1, BMP4, CCL20, ADRB3, PPP1CC, TAC1, CPLX2, TUBA4A, ESR1, RPL13A, CYCS, TFE3, RPL8, PYGM, ADORA3, STAT3, PPP1R15A, PLCB4, CACNB1, EGR1, SMARCA4, RAD21, FKBP1A, ABRAXAS1, RP1, AIMP2, SGK1, TRAPPC6B, EDN2, CFB, FYN, TRAF6, BAG2, TUBB4B, ARHGAP29, CCL5, UBE4A, TNF, CD79A, POLR3F, RGS2, MRPS17, CTBP2, PPARG, EDNRB, PTAFR, ESD, EDNRA, BAX, ERCC6L, F2, GAPDH, TUBB3, SMAD2, TRIM13, ADORA2B, RPL37, CTNNB1, CXCL10, FBXO4, CTNNA1, RPL11, STAT5B, ACTC1, TRHR, DEFB4A, CAMP, BLOC1S3, PPP3R1, UQCRB, TRIP12, CLU, CACNB2, ACTA1, POLR3A, CNOT9, CD3D, ADRA1A, TRAPPC5
Column: pone.0184880.s014.xls-Sheet1-Unnamed_1
Caption: methods and public text collections, which can be regarded as functional protein association networks. **S9 Table**  Target-target interactions.(XLS)  Click here for additional data file

Paper: PMC5600375
